Paper: PMC8376197
Source: Rummagene, which extracts columns of genes from supplementary tables. Genes are given as human symbols even where the study used another organism, and not in the table's order.

Column: v1.xml-Table_1-Gene_Symbol
Genes (17): ABCC1 ADAM28 CD33 CD38 CD83 F3 FCGRT IFNGR1 ITGAL ITGB5 NRP1 P2RX4 PTPRF PTPRK SIGLEC1 SLC4A7 TFRC
